Paper: PMC12752605
Source: Rummagene, which extracts columns of genes from supplementary tables. Genes are given as human symbols even where the study used another organism, and not in the table's order.

Column: ADVS-12-e15170-s001.docx-3-C6H5N2_2SiF6
Genes (7): C6 C2 F3 C5 C3 F2 C4A

Column: ADVS-12-e15170-s001.docx-4-C10H10N2_SiF6
Genes (6): C4A C2 C5 F2 F3 C3
